Paper: PMC9391376 (part 2 of 2)
Gene lists read by software from the paper's tables and supplementary files (Rummagene). Names were converted to human gene symbols, whatever the organism studied; row order is not kept.

Column: 41467_2022_32670_MOESM10_ESM.xlsx-IFE_granular-Takahashi_R_et_al_Defining_Transcriptional_Signatures_of_Human_Hair_Follicle_Cell_States_J_Invest_Dermatol_140_764-773_e4_2020
Caption: the average expression per cell of genes belonging to several gene signatures (Supplementary Data **7**)  Supplementary Data 7
Genes (204): EHF ANXA3 ACTN1 GAN UBR4 DDIT4 TMSB10 GGCT ELOVL6 MSMO1 EFNB2 EMP2 KRT6B LYPD3 PMVK COX8A HEBP2 TMEM45A CLIC3 AGR2 SLC40A1 PDZK1IP1 CAPNS2 S100A16 KRT16 RAB25 S100A11 CYB5R2 RTCB SPRR1B ABCA12 TMEM40 HSPB1 PHLDA2 KRT17 DSP TSPAN5 ALDH3B2 CREG1 ANK3 NELL2 KLK1 CA6 IER3 SULT2B1 NAGK PALLD TUBB6 TRIM16 CALML5 HBEGF ABHD5 NUCB2 SOX9 COXFA4L3 NDRG2 SDCBP2 GGT6 FRMD4B YBX3 PDK4 S100A1 FLNB MYO10 SFN CALML3 S100A14 COMTD1 CDKN2B RAB11A RNH1 SPINK5 SBSN SDC1 HSPA2 KLK7 CTSC SUSD4 IGFL2 RBP1 KRTDAP DMKN DSG1 IFFO2 CKB TMSB4X TM4SF1 IVL GJB6 LGALS7 ANKRD22 EPHX3 PLIN2 ACP5 CA2 BBLN ZG16B LAD1 PYCARD SLC39A8 SLC39A2 SPTSSB DYNLT3 PKP1 TCF12 ROPN1 VSNL1 RASD1 ABLIM1 DBI PDZRN3 LY6G6C MAPKAPK3 APOE SMAP1 ABRACL TMPRSS11E SPRR2D IP6K2 PARM1 GJB2 CARD18 GLTP SH3BGRL3 SMCO4 PDLIM4 CSTB GSTP1 PDCD4 CLCA2 CYB5A CTNNBIP1 KLK5 ADTRP SACK1A CWH43 CIDEA SH3KBP1 CSTA IL20RB IMPA2 GADD45A KCNK7 YWHAQ C6orf132 HOPX RDH12 C5orf46 ENDOU DEFB1 GSTA4 CTSD PYDC1 RHOV CST6 AHNAK TACSTD2 GSN SREBF1 GJB5 GATM SPRR4 TRAPPC8 FABP5 CD109 IL18 AK1 GJA1 ZNF750 CLDN1 S100A2 CHI3L2 RARRES1 SPRR1A PPP1R14B CTSV KLK11 H2AJ GRHL1 CRABP2 UCHL3 APPL2 LCE1C CASP14 DSC2 CHMP4B DHCR24 BBOX1 GMDS OVOL1 KRT6A KRT6C TPM1 CLDN4 PDLIM2 LGALS7B CMTM6 CDKN1A HOMER1 CRYAB PPFIBP2 TUBA4A ARLN KRT14

Column: 41467_2022_32670_MOESM10_ESM.xlsx-Basal-Ji_A_L_et_al_Multimodal_Analysis_of_Composition_and_Spatial_Architecture_in_Human_Squamous_Cell_Carcinoma_Cell_182_497-514_e22_2020
Caption: the average expression per cell of genes belonging to several gene signatures (Supplementary Data **7**)  Supplementary Data 7
Genes (10): FTH1 CCL2 CXCL14 KRT15 MT2A DST THBS2 CCN1 COL17A1 IGFBP5

Column: 41467_2022_32670_MOESM10_ESM.xlsx-Differentiating-Ji_A_L_et_al_Multimodal_Analysis_of_Composition_and_Spatial_Architecture_in_Human_Squamous_Cell_Carcinoma_Cell_182_497-514_e22_2020
Caption: the average expression per cell of genes belonging to several gene signatures (Supplementary Data **7**)  Supplementary Data 7
Genes (9): S100A7 LYPD3 SBSN KRTDAP KRT1 DMKN KRT6A CALML5 KRT10

Column: 41467_2022_32670_MOESM10_ESM.xlsx-Hallmark_of_EMT-Gene_Set_Enrichment_Analysis_GSEA_https_www_gsea-msigdb_org_gsea_msigdb_cards_HALLMARK_EPITHELIAL_MESENCHYMAL_TRANSITION_html
Caption: the average expression per cell of genes belonging to several gene signatures (Supplementary Data **7**)  Supplementary Data 7
Genes (200): ANPEP OXTR CALD1 PVR PRSS2 FAS BMP1 COL5A3 EFEMP2 VCAN ID2 DST GJA1 LAMA1 CD44 THBS2 ENO2 SGCB COPA PMP22 MYLK VEGFA GLIPR1 SPARC NID2 ITGAV SLIT2 IGFBP3 NOTCH2 COL7A1 MAGEE1 PFN2 PCOLCE2 COL8A2 MATN2 SERPINE2 COL1A1 ABI3BP THY1 COL4A1 TGFBR3 PTX3 SAT1 MATN3 COMP ITGB3 ITGA5 TGM2 CTHRC1 FERMT2 MFAP5 CXCL6 COL6A2 TGFB1 FBLN2 CD59 SNTB1 NNMT FUCA1 SGCG BGN FAP HTRA1 DAB2 TIMP1 VIM RGS4 DPYSL3 APLP1 SLIT3 CDH11 JUN MMP3 IL6 LOX MYL9 FBN2 FBN1 FMOD SERPINE1 EMP3 TFPI2 BASP1 TNFRSF12A FSTL1 TNFAIP3 CXCL8 FBLN5 PRRX1 EDIL3 COL4A2 NTM SFRP1 CXCL12 LAMA2 QSOX1 TNFRSF11B PDGFRB GADD45B SCG2 MSX1 SPP1 MGP CADM1 IL15 CXCL1 COL5A2 TIMP3 FSTL3 GREM1 BDNF LRRC15 IL32 PLAUR TGFBI COL5A1 DCN FGF2 COL11A1 ELN ECM1 AREG CDH2 LUM SPOCK1 COL1A2 COL3A1 LAMA3 SNAI2 SLC6A8 THBS1 P3H1 RHOB MXRA5 SGCD ADAM12 IGFBP2 CCN2 TPM2 ECM2 PLOD3 GPX7 CCN1 TNC COL6A3 SERPINH1 NT5E CDH6 POSTN CALU CAP2 PDLIM4 LRP1 WIPF1 ACTA2 FLNA TAGLN TPM4 MMP1 ITGB5 SFRP4 GEM FOXC2 ITGA2 MCM7 VEGFC LAMC1 PTHLH TPM1 COL12A1 FZD8 IGFBP4 PMEPA1 GAS1 PLOD2 LAMC2 GADD45A LOXL2 DKK1 MMP2 VCAM1 COL16A1 LGALS1 MMP14 FBLN1 PPIB WNT5A GPC1 FN1 INHBA COLGALT1 LOXL1 PLOD1 MEST SDC4 CAPG ITGB1 CRLF1 SDC1 PCOLCE

Column: 41467_2022_32670_MOESM10_ESM.xlsx-CAF-Louault_K_Li_R_-R_DeClerck_Y_A_Cancer-Associated_Fibroblasts_Understanding_Their_Heterogeneity_Cancers_12_3108_2020
Caption: the average expression per cell of genes belonging to several gene signatures (Supplementary Data **7**)  Supplementary Data 7
Genes (44): COL1A2 ADH1B IL6 LOX SCARA5 GGH LRRC15 LOXL1 CFD MMP2 CST1 FBLN1 GPX3 FAP PLP2 CXCL1 DCN ACTA2 TPM2 NR2F2 CD34 CCL19 IFIT3 SOX9 POSTN LUM CD74 TPM1 RGMA DPT KAT2B PECAM1 PDGFA MFAP5 SFRP4 CDH5 TAGLN CXCL12 SOX10 TGFB1 EPAS1 CCL5 SEMA3C NOTCH3

Column: 41467_2022_32670_MOESM10_ESM.xlsx-KEGG_Reg_Actin_cytoskeleton-Gene_Set_Enrichment_Analysis_GSEA_https_www_gsea-msigdb_org_gsea_msigdb_cards_KEGG_REGULATION_OF_ACTIN_CYTOSKELETON
Caption: the average expression per cell of genes belonging to several gene signatures (Supplementary Data **7**)  Supplementary Data 7
Genes (212): SSH2 RHOA HRAS CHRM1 PPP1CA PIP4K2B ARPC1A RRAS2 EGF FGF14 VAV3 FGF16 FGF4 MYL10 IQGAP3 ITGAX GNA12 BDKRB2 CFL2 ITGA4 TMSB4X PFN3 DOCK1 ITGAM ITGA10 TIAM1 ITGB4 FGF9 ITGAE PAK2 BCAR1 RAF1 ARHGEF4 FGF17 FGF8 PIK3CA ITGB2 FGFR2 FGF3 NCKAP1L PDGFB CYFIP2 MAPK3 IQGAP1 SOS1 MYLK2 MYLK3 ITGA3 ACTB MYLK ITGA7 ARAF ITGAL CDC42 PDGFC ITGB3 CRKL PPP1R12A CHRM5 PPP1CB ITGAD ARHGAP35 MOS FGF13 PIP5K1B CSK RRAS ABI2 ACTN3 EZR PIK3R2 ITGAV VAV1 FGF5 KRAS FGF1 ITGB7 FGF21 WASF1 PDGFRA ITGA1 RDX F2R ITGA9 ARPC1B LIMK1 GNG12 PAK3 TIAM2 BDKRB1 LIMK2 F2 MAP2K1 IQGAP2 ITGB6 VAV2 ENAH ARHGEF1 WASL MYL9 ARPC2 PAK6 DIAPH1 MAPK1 ITGB5 ARPC4 GSN ITGA2B CRK MYL12A MYH9 PIK3R3 MSN PIP4K2C PIP5K1C RAC3 PAK1 MAP2K2 RAC1 TMSB4Y CHRM3 FGF23 FGF11 ARHGEF6 PDGFRB MYL5 FGF12 NRAS ARHGEF7 PIP5K1A MYL7 PIK3CD FGF18 RAC2 ITGA5 ITGA8 FN1 CYFIP1 WASF2 ITGA11 ARHGEF12 CD14 ACTG1 FGF6 INSRR FGF10 SCIN APC2 FGFR1 PIK3R1 FGD3 PIK3CG FGFR4 CFL1 PFN1 MYL12B PPP1CC CHRM4 NCKAP1 SLC9A1 FGF2 SSH3 FGD1 PIP4K2A BRAF PTK2 GNA13 PFN2 MYL11 ARPC3 FGF20 SOS2 SSH1 PDGFD BAIAP2 MYH10 ACTN2 ACTN1 PIK3CB ARPC5 EGFR ITGA6 PAK4 ROCK2 APC WAS BRK1 VCL ARPC5L FGF22 GIT1 PXN PAK5 DIAPH3 PIK3R5 FGF7 DIAPH2 PFN4 FGF19 ROCK1 ACTN4 CHRM2 ITGB1 MYH14 ITGB8 INS PDGFA FGFR3 ITGA2 MRAS PIKFYVE MYL2

Column: 41467_2022_32670_MOESM10_ESM.xlsx-KEGG_ECM-receptor_interaction-Gene_Set_Enrichment_Analysis_GSEA_https_www_gsea-msigdb_org_gsea_msigdb_cards_KEGG_ECM_RECEPTOR_INTERACTION
Caption: the average expression per cell of genes belonging to several gene signatures (Supplementary Data **7**)  Supplementary Data 7
Genes (84): ITGA1 ITGB5 ITGB1 ITGA3 ITGAV THBS1 COL3A1 CD47 ITGA8 LAMA3 ITGA10 LAMB4 COL5A3 HSPG2 COL11A2 AGRN VWF TNC SDC1 LAMB3 GP1BA TNXB SV2A THBS2 GP6 ITGA5 COL4A6 ITGB8 ITGB4 COL1A2 ITGA6 COL6A1 LAMC2 TNR LAMC1 IBSP COL4A1 CD44 DAG1 SV2B ITGB7 COL6A3 ITGA4 ITGB3 COL6A2 THBS3 LAMB2 COL5A1 LAMA4 SDC2 TNN COL5A2 COL1A1 ITGB6 GP1BB THBS4 ITGA2B LAMA2 FN1 LAMA1 COL11A1 SDC4 COL2A1 COL6A6 CHAD LAMA5 VTN SPP1 ITGA11 RELN COMP COL4A4 GP9 CD36 HMMR LAMC3 GP5 COL4A2 ITGA7 ITGA9 SV2C ITGA2 SDC3 LAMB1

Column: 41467_2022_32670_MOESM8_ESM.xlsx-DEG_high-low_clusters_Fibro-Genes
Caption: found within the invasive niche, taking advantage of their heterogeneity on scRNA-seq UMAP (Fig. **5**)  Supplementary Data 5
Genes (508): DSTN CHCHD5 NOVA1 LOXL1 CDC42EP1 RCN1 CCN2 SELENOP VCL DERL3 PDXK P3H1 SERPING1 ETHE1 ATP5F1E PPIB COL27A1 GPC3 COTL1 HES4 RAP1B ITIH5 COBLL1 GOLT1B ANTXR1 LRRC15 CLU ARL4C NOP53 KIFC3 TUBB3 CSGALNACT2 JTB SPON2 TUBB2A ZNF469 RPL30 NEXN NANS COL15A1 CST3 SEC13 DKK3 SEC61B PLOD1 PLPP4 RAB23 CRABP2 MRPS6 MANF ETV6 COPZ2 NID2 OST4 NTRK2 CALD1 SPATS2L PTH1R SERPINE1 PYCR1 KDELR3 FOXQ1 NET1 UQCR11 GASK1B C12orf75 RBP1 MYL12A ADIRF ELOB ITGB1 MMP14 FRMD6 PAPSS2 DBNL RALA ST7 FBLN1 ABCA9 COL6A3 RUNX2 ST6GAL2 RAB2A TNC PFN1 FN1 YIF1A PXDN APOD SULF2 GFRA1 MYLK CFD HMCN1 PLA2G2A LRRFIP1 PPP1R14B MDK RAB32 P4HA2 TAGLN FKBP10 STK17B GOLM1 AHNAK C3 CMTM3 LUM SYNDIG1 FTL UBL3 HOXB2 HCFC1R1 LAMP5 TMEM208 PI16 PTK7 MATN3 ACTN1 ADAMTS12 RPS8 SOD3 SNAI2 COL3A1 SGIP1 NACA ATXN1 RFLNB CDK2AP2 COX7B ALDH1A1 DKK2 CD34 SEC61G PGM2L1 ITGAV SPTBN1 SRA1 CCDC80 CHPF CD276 BHLHE40 GPX8 TGFBI LMCD1 ARPC3 PLAC9 STMN2 SULF1 RPS13 PALLD SLC39A14 PLAU FBN1 NCOR2 SERF2 GRP CADM1 TMEM45A ADAM12 OMD MYO1D MLEC SSH1 PERP DAPK3 NTM LRRN4CL TWF2 SLC38A5 COX5A PRSS23 CSGALNACT1 WNT2 PMEPA1 TBX18 FILIP1L ASIP SELENOM COMP DSG2 RALB BASP1 CYP1B1 SOX11 RPL26 MICAL2 KIAA1217 ARPC2 SMARCB1 COL11A1 PLEKHA5 PPP4C AK1 TPM1 B2M ASPN NRG1 PSMA7 CAP1 FLNA METRN POMP GSN ISLR ARPC1B ANGPTL1 P4HA1 PDGFRA GUK1 ABCA8 RPL5 SEC24D RIN2 AMIGO2 NME1 CCN4 TNFAIP6 UNC5B LGALS1 COL8A1 DCLK1 GJB2 SHOX2 SHC1 PLAT CD81 TGFBR3 VCAN FGF7 COL10A1 IGF1 ATP13A3 TUBA1A SMAD7 TAGLN2 TNFRSF19 PPFIBP1 PDGFC DAP SCG5 LMO7 TNMD PLP1 ARHGAP6 FBLIM1 ENPP2 SH3GLB1 TDO2 MFAP2 SH3KBP1 ARF4 TES ABL2 RGCC EMID1 ANO1 TUBA1C ZEB1 PHLDA2 ACTR3 COL1A1 RASAL2 HOPX GLIS3 FXYD1 PLAUR MMP11 TNXB INHBA RPL7 TMED9 PTN COLEC12 NBL1 MYH9 NOX4 CALU COL5A3 IL11RA RHOBTB3 IFI6 COL5A1 PLEKHH2 CFL1 RPLP1 RPS4X RRAS SERPINH1 LATS2 HTRA1 PLPP3 FXYD5 KLF6 BGN NICOL1 CMIP CDK6 GNAS CLEC11A GPC1 PKM GALNT1 RGS3 RHOC HSPH1 SPRY1 COL6A2 ABCA10 WIPI1 C11orf96 SPARC ITGB5 SDC1 GREM1 RXYLT1 ELN DAAM1 EMCN FOXP1 TGFB1I1 THBS2 FCGRT SLC24A2 RABAC1 RUNX1T1 TPM4 MYL9 OLFM2 IKBIP PODNL1 SLC5A3 BPGM MYL6 TGFB3 ISG15 LMAN1 ENHO CREB3L1 RPS15A WSB1 SGCD ITGA1 SMIM3 SFRP1 C1QTNF6 TSPAN13 TRIM59 C1orf198 IDH2 RPS23 FGL2 CREM CLIC4 RPL12 PDLIM2 COCH PITPNC1 CHCHD10 PTGDS EML1 GNB1 COL12A1 PDLIM7 FKBP14 WNT5A CIRBP CNN2 PLXNC1 TGFB1 NDUFB2 RPL11 MIF CXCL14 ATOX1 IGFBP3 COL5A2 ENTPD7 TIMP2 TSPAN9 SLIT3 PLXDC2 ANXA5 JCAD PLOD2 ILK GLIPR1 TMSB10 PTS SLITRK6 CYCS ITGA11 AP2S1 ENAH PSMD7 LRRC59 MAPKAPK2 MGST3 PRDX4 SSR3 ARHGAP1 NDUFA6 MED8 GALNT5 ABRACL P4HB ACTB LEPR NFIX RUNX1 RPL34 BACC1 TYMP TWSG1 PSMD8 ENO1 RPS27A S100A11 C1QTNF3 CTHRC1 SEPTIN7 CKAP4 EIF3E NFIA DRAP1 KDELR2 ACTA2 TANC2 GUCY1B1 CFH GUCY1A1 AEBP1 CAPZB MRPL3 BUD31 POSTN LTBP4 RCN3 FARP1 NCS1 CERCAM GAPDH TNFRSF12A COXFA4 COL1A2 PRDM1 TPM2 NREP TAX1BP3 NME2 SCARA5 NHERF2 C1orf122 DYRK2 S100A10 PELO CAVIN3 S100A16 YWHAH STRAP CNN3 MYDGF ABCA6 NT5DC2 SLC39A13 FIBP BMP1 PPP1CA CSRP1 SLC52A2 P3H4 CTSB CHRDL1 EDNRB GXYLT2 B4GALT1 A1BG SLC6A6 KCNE4 RPL35A TXNIP RRBP1 COL6A1 PPIC CROCC LOXL2 P4HA3 SYTL2 DYNLT1 BST2 MICOS13 RPL21 SELENOS ADAMTS2 OGN FAP GUCY1A2 CSRP2 SPHK1 PRRC1 GOLGA4 FAM114A1 EHD2 RAB31 COL7A1 LRP1 EDIL3 FABP5

Column: 41467_2022_32670_MOESM7_ESM.xlsx-DEGs_high-low_clusters_Tumor-Genes
Caption: and obtained 15 unsupervised clusters with satisfactory patient integration and gene expression complexity (Fig. **4**)  Supplementary Data 4
Genes (896): FRAS1 RAC3 FHOD3 DNAJB1 SPCS3 TMED10 SIK3 CBX5 HSPA6 GLUL SOCS1 ZFC3H1 JPT1 FOXC1 SMS SELENOF ACSL1 CDKN2B PDZRN3 IGFBP5 SELENOP CREG1 TRAM1 RPL3 GABARAP KRT77 TMTC1 NFIX KLF10 CX3CL1 ADM PARP1 ARPC1B HSP90B1 PRKAR1B SNRPE LTF DMKN NTRK3 PCDHB2 TMEM98 UBL3 S100A13 CDCA7L TNRC6C FAM20C RNMT GRHL1 DAAM1 FXYD3 LGALS7B OSTC ZC3H12A BASP1 RHOV ITM2A HNRNPM YBX3 RPL35 NF1 CLMB GATM ADH5 RAMP1 CEL RGCC SEMA5A TFAP2B CCND2 BEX2 CBR4 SSPN TMEM230 SLC7A5 TMEM237 CTSB BEX4 SFN CDH11 HSD11B1 CLDN1 ACTN1 CALM2 RBFOX3 CALR CAMK2N1 PPP1R14B H2AJ SLC40A1 PLAG1 PDGFB DDX1 NBL1 TRIP6 PCDH11X TUBA1C PHLDA2 HUNK TUBB2A LSM7 SOX7 HSPA1A GADD45G GSTM3 SBSN FBXO30 KRT7 CCDC47 SLC39A7 UNC5B ALDH7A1 MT1G WNT6 TP63 YWHAE REL S100A16 EID1 RBP2 SSR4 ACKR3 RUNX1T1 ENO1 UBC CHKA KRT85 CXCL14 PMAIP1 TNS3 ACTB MFAP2 UBB DNPH1 HAS3 TXNRD1 RBMX NOTCH3 SNRPF EDN2 GAK LRIG3 RTCB RPS4Y1 TUBB4B DSC1 DAPL1 NACA OGFRL1 IER3 JUND HAPLN1 KTN1 MSANTD4 DIO2 BCL11B HES2 POLR2L CFAP97 UCP2 GALNT11 SAMD5 SLC38A1 CEP15 CCL2 PEAK1 HELLS KITLG BTG3 GNAS PPP1R15A NREP HSD11B2 TBX1 PPIB SRP19 PAMR1 H3-3A RCC2 ALCAM SFRP5 STIM2 PHF14 CRYAB BAG1 PSIP1 TUBA4A ARHGAP10 G3BP2 BCAR3 RBP1 DYRK2 TAGLN2 HES4 S100A7 SNX2 TUSC3 ROPN1 TMEM18 SDC2 PRP4K MYL6 DEFB1 PPME1 DCUN1D2 TSPAN18 FURIN DMD DCN LRRFIP1 MSH6 RAP1B VDAC2 FAM13A EIF1 GLI1 EFNA1 SLC39A4 PCM1 RSRC1 CD24 C12orf75 CDC42 SLC3A2 NAP1L1 UQCR11 LAD1 IGFBP7 LITAF KRT15 SON LRATD1 DBI KRT80 TMEM14B GSTO1 NAGK TFAP2C NDN C5orf46 PABPC1 IRX3 OCIAD1 RNF43 KRT16 CEBPD HMGB1 PLA2G12A BSG TSPAN3 SLC25A5 ZRANB2 LAPTM4A HNRNPR KHDRBS1 SORD NIBAN2 AK1 MXRA7 PRDX2 COL6A1 AHI1 TSHR SRSF7 MDH1 SORL1 SYNC MDK TNFSF10 BIN1 PUS7L CHD3 CRIP2 RFC1 WNT7B F12 SOX11 DNAJC1 TFDP2 CAV1 SNRPD1 SLC7A1 SSBP3 TMEM54 LMNTD2 LMO3 CALU H4C3 FGFR2 DST NSD1 CLDN4 MLEC INTS6 RPS10 KLF4 DUSP2 SCD5 COL18A1 AP2B1 NFKBIA KLC3 LRRCC1 PDIA6 TMEM45A SH3KBP1 LAMB3 PRR7 CLU GALNT9 BGN BEX3 JUNB IRS1 PTCH2 CRIP1 OAT CHSY1 NCBP2 XRN2 BOK SLC9D1 EEF2 HLF TFAP2A LMNA FLNB IRX4 RPL7L1 BHLHE41 NCOA2 CIB1 CNKSR3 TCEAL4 TANC2 TYMP DEK CLCA2 CLTB APLP2 SLC38A5 DDAH2 PLPP3 HSPH1 LAMB1 SPON2 SCUBE3 IRX2 PDLIM4 LRRTM4 PCNT CHCHD7 CPA4 PIK3C2G RASSF7 CRIM1 CHRD EMP1 GJA1 RSRP1 NAP1L4 THAP12 PDLIM1 ATF3 SCPEP1 BACE2 SMARCD3 FAAH EPHA4 DPP4 CA3 ZC3H13 SUN1 NIN CARD16 ADAMTS3 DDX18 BTG1 CBX3 NME4 BAP1 SLC1A6 STON1 SERTAD1 MT2A HMGB3 NASP CDH3 CELF2 SPHK1 MEGF6 HOMER3 PRAG1 S100A8 PLA2G2F MAGI1 EHF COL4A1 SFT2D2 SOX9 S100A2 ETFB YAP1 CYB5A U2SURP EGLN3 GPX4 ACER3 SRSF10 ZNF292 BNC1 ESF1 ATP6V0E1 PMEPA1 MGST3 RTL10 KRT79 CTBP1 SNRPD2 MYLIP LGR5 CYP2W1 S100A10 NFIA NDRG2 GABRP CDKN2A MARCKSL1 EEF2K PYCR2 NUCKS1 MSI2 CCNB1IP1 TCEA1 HSPA1B BAALC HSD17B12 ANTXR1 AAK1 NRARP JUP TEAD1 NUMA1 KRT6B PDE5A CETN2 CTSL SULT1E1 WNK1 EPHB6 SULF2 ADAMTS6 SOCS3 TPT1 ELF3 KLF5 RAB4A PEMT CCL27 IER2 CANX NAV2 ARRDC3 APOE SLC7A2 COL11A1 HNRNPK CD9 FAT3 RBFOX1 VAMP8 ZFP36L1 GALNT3 KRT1 EDN1 HNRNPA1 IFRD1 PKP1 DYNC2H1 FABP5 CADM1 COL4A2 NDUFB11 SPARC KDELR1 HERC2 HMGN2 ID1 ATP1B1 HSPB1 LNPEP S100A6 CDK6 SLCO1A2 PTCH1 ENDOD1 CHPT1 RHBDD2 TMEM263 TGM3 PEBP4 CREB5 FHL1 AMTN HNRNPA2B1 ZNF428 PDGFA CHGA ARL15 RGS14 SOSTDC1 SGK1 CTNNAL1 JUN DSC2 SUMO2 PDZK1IP1 TCEAL9 BANF1 SELENOH DSG1 HMGA1 SLC26A2 EZR CTSC SMC1A MAP1LC3A ABHD2 ATP2B1 RNF145 ACTG1 CBX1 SERPINA11 SLC2A1 SOX18 UBE2E3 DNAJB4 SEC62 SIPA1L1 SERPINH1 EFEMP1 LY6E HOPX NT5C3A FIBIN IGF2BP2 OST4 TMEM265 RGS12 NRTN DTWD1 GLTP SOBP TAGLN LY6D S100A9 PHACTR2 UXS1 HTRA1 HSPA8 C5orf15 NPNT IVNS1ABP MRTFB CYBRD1 FZD6 CCDC152 KRTAP17-1 FABP7 RCN2 SF3A3 KRT75 PGF AEBP1 CAPNS2 SLC38A2 P4HA1 SCP2 APOC1 FOSB LFNG AHNAK2 PEBP1 SOD2 LHX2 LEF1 RBFOX2 RARRES2 ERH ACTA2 SLC44A2 NCKAP5L AASDHPPT CRNN TTC3 ANXA2 CLK1 BOC CEBPB SLITRK2 FBLN1 B2M YBX1 ID3 PDCD4 ABRACL CHI3L1 PLPP2 MME SUCLG1 HEY1 JDP2 ZFP36 SQSTM1 SETBP1 FLRT2 TENM2 MYL9 CLIP1 PHLDB1 TFDP1 AQP3 RPL14 HES1 GLI2 CBX4 NUCLEOLIN GPNMB ZNF22 TMSB4X RDX CARD18 PSME1 TM4SF1 CAND1 KDM6A PDIA4 ST3GAL5 SH3BGRL3 SUPT16H LDHB SLC6A6 VEGFB MGP PROCR ZNF750 GBP2 ATRX PERP LTBP1 MT1E ANP32A CDC42EP4 TINCR GNAI2 ATP2B4 PGRMC1 TXN FZD8 ADAD2 CABP1 RBBP4 SMCO4 CCT2 PDLIM2 CRABP1 POLR1H MGLL SPCS2 EPCAM BAG3 TSPO TUBA1A HEXIM1 SLC1A4 ALDH2 LSM5 PRDX3 SSR1 PLEKHA1 BNC2 SMOC2 COMMD2 VCAN GADD45A TACSTD2 COL14A1 WNT5A NDUFA11 OCIAD2 SH3GL3 NECTIN4 IDH2 VIM YWHAH LGALS3 FERMT1 COL1A1 TP73 KIF13A VAV3 ZNF518B STMN3 TMEM106C FSIP2 FER NUPR1 PSD3 CITED2 ITPK1 ALDH3B2 RAB18 ALK HACD3 SOX13 DNAJC8 ITGB4 ABHD5 SLIT3 PPDPF PTRHD1 PRKDC KRT6A HEBP2 BCL6 FAABTP BCAM YWHAQ MYH14 LBH KLF6 CTHRC1 NDUFC1 TFCP2L1 CNN3 HSPE1 GJB6 CELSR2 NPY1R HCFC1R1 KALRN RBBP7 LGALS8 SPRR1B PLK2 GSTP1 TMPO TLE5 THBD DSTN CEP290 IFFO2 TSC22D1 MAML2 KIF12 ADK PAXBP1 GBP1 CFD LGALS7 CUX1 WDPCP COL12A1 RHOU DUSP10 XPO1 BLVRB FJX1 CPT1A ITGA4 ATP2C2 GPR161 WRN PDZD8 SLC39A14 EMP2 CSTB ENC1 KRTDAP MT1F FBXO32 IL1RN PRSS22 COL17A1 CDH22 GTF2I UPK3BL1 PRKX NR4A1 WFDC3 LIMA1 NFIB RAB34 SSB LOXL1 PIK3R1 DYNLT3 EDIL3 RPL7A PDCD2 LYPD3 LMAN1 SHOX2 REV3L ATP1A1 TRIM29 TSPAN4 DSC3 FOSL2 MIF ITGA2 DUSP1 PLCG2 SERPINB5 CPQ SET VAT1 ABI3BP SLC7A8 DNAJA1 N4BP2L2 TMBIM4 MCL1 MFAP4 RNF152 MYC SLC6A9 HHIP HNRNPAB IRX5 FAT1 CALML5 SFRP1 PRDX4 ADI1 TMEM167A KIF26A ECHDC1 LRP8 COX5B PAGE2 TIMP3 EGR1 IL17RE OSGIN2 STAC2 GADD45B SAMD11 SRP9 PRRG4 UGP2 HSP90AA1 LAMA5 CDKN1A FOS DYDC2 CHST2 IER5 MYLK TACC1 INHBA WLS HNRNPA3 SAT1 ILF3 RBBP8 DSG3 HMGN1 GIPC1 SVIL COXFA4L2 MT1X PDIA3 CALD1 ITGB1 WFDC2 GLO1 FSTL1 NRP2 FTH1 BARX2 EFNB2 NSRP1 COL5A2 FAM107B ERCC6L2 EGR2 TFAM PTPN14 APP FHL2 SLC25A6 TUT4 FTL POR KRT8 G3BP1

Column: 41467_2022_32670_MOESM6_ESM.xlsx-Feuil1-Spatial_Tumor_DEG_signature
Caption: the tumor. To address this issue, we used digital spatial profiling (DSP) technology from GeoMx**3**  Supplementary Data 3
Genes (11): CCL2 S100A7 THBS1 JUNB SOCS3 TNFRSF12A CD44 VEGFA TPM1 SFN S100A9

Column: 41467_2022_32670_MOESM6_ESM.xlsx-Feuil1-Unnamed_1
Caption: the tumor. To address this issue, we used digital spatial profiling (DSP) technology from GeoMx**3**  Supplementary Data 3
Genes (45): APP FZD7 FGFR3 GATA3 COL27A1 SOX9 SFRP1 WNT7B DUSP10 PRKAR1B BCL2 ACVR2A ANXA1 CALML3 DSC3 MPPED1 FGFR2 PRKX JAG1 SLC7A5 TNFRSF25 DPP4 ITPK1 LEF1 RGMB PDGFA TSHR NOTCH1 LAMA5 GADD45G CCND1 PTCH1 CXCL14 EPCAM ID2 LGR5 CREB5 KRT5 KRT17 BAP1 EDN1 DSP TXNIP ERBB2 CTNNB1

Column: 41467_2022_32670_MOESM6_ESM.xlsx-Feuil1-Spatial_Stroma_DEG_signature
Caption: the tumor. To address this issue, we used digital spatial profiling (DSP) technology from GeoMx**3**  Supplementary Data 3
Genes (43): MIF ADAM12 FAP TPM1 GNAS COL6A3 COL5A2 COL1A2 CD276 FLNA CRABP2 OLFML2B ACTA2 PLAU VCAN ALDOA COL3A1 SFRP2 COL1A1 TPM4 ACTB MMP11 MMP1 ITGB1 CREB3L1 COMP TNFRSF12A LOXL2 THY1 COL11A1 TGFB3 SERPINH1 P4HA2 COL5A1 ITGAV PLAUR SPP1 IGFBP3 TNC JUNB CD99 PKM FN1
